Paper: PMC8379629 (part 1 of 2)
Source: Rummagene, which extracts columns of genes from supplementary tables. Genes are given as human symbols even where the study used another organism, and not in the table's order.

Column: main.nxml--Gene_symbol
Caption: a selection of 19 GT genes as the most relevant markers to stratify PDAC (**Table 1**)  List of 19 GT genes as prognostic markersGALNT9A4GNTB3GALT5B3GNT6C1GALT1FUT2FUT3FUT4FUT6GALNT4GALNT6GALNT12GCNT1GYG2LFNGMGAT5ST6GALNAC1ST8SIA3XYLT1
Genes (19): A4GNT, B3GALT5, B3GNT6, C1GALT1, FUT2, FUT3, FUT4, FUT6, GALNT12, GALNT4, GALNT6, GALNT9, GCNT1, GYG2, LFNG, MGAT5, ST6GALNAC1, ST8SIA3, XYLT1

Column: mmc2.xlsx-List_of_169_GT_genes-List_of_169_GT_genes_used_in_unsupervised_hierarchical_clustering_analysis_of_74_PDX
Genes (167): A4GALT, A4GNT, ABO, ALG1, ALG10, ALG10B, ALG11, ALG12, ALG13, ALG14, ALG1L2, ALG2, ALG3, ALG5, ALG6, ALG8, B3GALNT1, B3GALNT2, B3GALT1, B3GALT2, B3GALT4, B3GALT5, B3GALT6, B3GAT1, B3GAT2, B3GAT3, B3GNT2, B3GNT3, B3GNT4, B3GNT5, B3GNT6, B3GNT7, B3GNT8, B3GNT9, B4GALNT1, B4GALNT2, B4GALNT3, B4GALNT4, B4GALT1, B4GALT2, B4GALT3, B4GALT4, B4GALT5, B4GALT6, B4GALT7, C1GALT1, CHPF, CHPF2, CHSY1, CHSY3, COLGALT1, COLGALT2, CSGALNACT1, CSGALNACT2, DPM1, EOGT, EXT1, EXT2, EXTL1, EXTL2, EXTL3, FUT1, FUT2, FUT3, FUT4, FUT5, FUT6, FUT7, FUT8, FUT9, GALNT1, GALNT10, GALNT11, GALNT12, GALNT13, GALNT14, GALNT15, GALNT16, GALNT18, GALNT2, GALNT3, GALNT4, GALNT5, GALNT6, GALNT7, GALNT8, GALNT9, GALNTL6, GBGT1, GCNT1, GCNT2, GCNT3, GCNT4, GCNT7, GLT1D1, GLT8D1, GLT8D2, GXYLT1, GXYLT2, GYG1, GYG2, GYS1, GYS2, HAS1, HAS2, HAS3, LFNG, MFNG, MGAT1, MGAT2, MGAT3, MGAT4A, MGAT4B, MGAT4C, MGAT5, MGAT5B, OGT, PIGA, PIGB, PIGM, PIGV, PIGZ, POFUT1, POFUT2, POFUT3, POFUT4, POGLUT1, POGLUT2, POGLUT3, POMGNT1, POMGNT2, POMT1, POMT2, PYGB, PYGL, PYGM, QTGAL, QTMAN, RFNG, ST3GAL1, ST3GAL2, ST3GAL3, ST3GAL4, ST3GAL5, ST3GAL6, ST6GAL1, ST6GAL2, ST6GALNAC1, ST6GALNAC2, ST6GALNAC3, ST6GALNAC4, ST6GALNAC5, ST6GALNAC6, ST8SIA1, ST8SIA2, ST8SIA3, ST8SIA4, ST8SIA5, ST8SIA6, STT3A, STT3B, UGCG, UGGT1, UGGT2, XXYLT1, XYLT1, XYLT2

Column: mmc2.xlsx-List_of_169_GT_genes-Unnamed_1
Genes (168): A4GALT, A4GNT, ABO, ALG1, ALG10, ALG10B, ALG11, ALG12, ALG13, ALG14, ALG1L2, ALG2, ALG3, ALG5, ALG6, ALG8, ALG9, B3GALNT1, B3GALNT2, B3GALT1, B3GALT2, B3GALT4, B3GALT5, B3GALT6, B3GAT1, B3GAT2, B3GAT3, B3GNT2, B3GNT3, B3GNT4, B3GNT5, B3GNT6, B3GNT7, B3GNT8, B3GNT9, B4GALNT1, B4GALNT2, B4GALNT3, B4GALNT4, B4GALT1, B4GALT2, B4GALT3, B4GALT4, B4GALT5, B4GALT6, B4GALT7, C1GALT1, CHPF, CHPF2, CHSY1, CHSY3, COLGALT1, COLGALT2, CSGALNACT1, CSGALNACT2, DPM1, EOGT, EXT1, EXT2, EXTL1, EXTL2, EXTL3, FUT1, FUT2, FUT3, FUT4, FUT5, FUT6, FUT7, FUT8, FUT9, GALNT1, GALNT10, GALNT11, GALNT12, GALNT13, GALNT14, GALNT15, GALNT16, GALNT18, GALNT2, GALNT3, GALNT4, GALNT5, GALNT6, GALNT7, GALNT8, GALNT9, GALNTL6, GBGT1, GCNT1, GCNT2, GCNT3, GCNT4, GCNT7, GLT1D1, GLT8D1, GLT8D2, GXYLT1, GXYLT2, GYG1, GYG2, GYS1, GYS2, HAS1, HAS2, HAS3, LFNG, MFNG, MGAT1, MGAT2, MGAT3, MGAT4A, MGAT4B, MGAT4C, MGAT5, MGAT5B, OGT, PIGA, PIGB, PIGM, PIGV, PIGZ, POFUT1, POFUT2, POFUT3, POFUT4, POGLUT1, POGLUT2, POGLUT3, POMGNT1, POMGNT2, POMT1, POMT2, PYGB, PYGL, PYGM, QTGAL, QTMAN, RFNG, ST3GAL1, ST3GAL2, ST3GAL3, ST3GAL4, ST3GAL5, ST3GAL6, ST6GAL1, ST6GAL2, ST6GALNAC1, ST6GALNAC2, ST6GALNAC3, ST6GALNAC4, ST6GALNAC5, ST6GALNAC6, ST8SIA1, ST8SIA2, ST8SIA3, ST8SIA4, ST8SIA5, ST8SIA6, STT3A, STT3B, UGCG, UGGT1, UGGT2, XXYLT1, XYLT1, XYLT2

Column: mmc2.xlsx-List_of_169_GT_genes-Unnamed_3
Genes (43): ALG9, B3GALNT1, B3GNT3, B3GNT8, B4GALNT2, B4GALT1, COLGALT1, EOGT, GALNT15, GALNT16, GALNT18, GCNT1, GCNT4, GCNT7, GXYLT1, GXYLT2, GYG1, GYS1, HAS1, POFUT2, POGLUT2, POGLUT3, POMGNT1, ST3GAL1, ST3GAL2, ST3GAL5, ST3GAL6, ST6GAL1, ST6GAL2, ST6GALNAC1, ST6GALNAC3, ST6GALNAC4, ST6GALNAC5, ST6GALNAC6, ST8SIA2, ST8SIA3, ST8SIA4, ST8SIA5, ST8SIA6, STT3A, UGGT1, UGGT2, XXYLT1

Column: mmc2.xlsx-PaCaOmics_HCPC_Statistics-Statistical_data_of_HCPC_analysis_on_PaCaOmics_patient_s_cohort
Genes (70): A4GALT, A4GNT, ABO, ALG11, ALG12, ALG14, ALG5, ALG6, B3GALT5, B3GAT2, B3GAT3, B3GNT6, B3GNT7, B3GNT8, B4GALNT3, B4GALT4, C1GALT1, CHPF, COLGALT2, EXTL1, FUT2, FUT3, FUT4, FUT5, FUT6, GALNT10, GALNT12, GALNT3, GALNT4, GALNT5, GALNT6, GALNT7, GALNT8, GALNT9, GCNT1, GCNT2, GCNT3, GCNT4, GXYLT1, GYG2, HAS3, LFNG, MGAT2, MGAT3, MGAT4A, MGAT5, PIGM, PIGV, PIGZ, POGLUT1, POGLUT3, POMGNT1, POMGNT2, PYGB, PYGL, QTGAL, QTMAN, RFNG, ST3GAL3, ST6GALNAC1, ST6GALNAC2, ST6GALNAC3, ST6GALNAC4, ST6GALNAC5, ST6GALNAC6, ST8SIA1, ST8SIA3, ST8SIA4, ST8SIA6, XYLT1

Column: mmc2.xlsx-genes_pathwaysUP-Unnamed_1
Genes (128): ACE2, ADCY4, ADH1B, ADH1C, ADH4, AKR1C4, AKR7A3, ALDH1A1, ALDH1A2, ALDH3A1, ATP1A3, ATP1B1, ATP2A3, B3GALT5, B3GNT3, B3GNT6, B4GALT4, BCO1, C1GALT1, CA1, CA13, CA14, CA2, CA3, CA4, CA7, CA8, CA9, CCK, CELA3A, CELA3B, CFTR, CHRM3, CHRNA7, CLCA1, COL27A1, COL28A1, COL3A1, COL6A5, COL9A1, CPA3, CPB1, CPS1, CYP2B6, CYP2C18, CYP2C19, CYP2C9, CYP2S1, CYP3A4, CYP3A5, DHDH, DHRS11, DHRS9, FMO2, FMO5, FOXA2, FOXA3, FUT2, FUT3, FUT4, FUT6, GALNT12, GALNT3, GALNT4, GALNT5, GALNT6, GALNT7, GALNT8, GALNTL6, GCK, GCNT1, GCNT3, GCNT4, GSTA1, GSTA2, GSTA4, GSTA5, GSTM4, GSTT1, HNF1A, HNF1B, HNF4A, HNF4G, HPGDS, HSD11B2, HSD17B2, IAPP, INS, KCNE3, KCNJ13, KCNK5, KCNQ1, MAFA, MEP1A, MEP1B, NAT2, NEUROD1, NEUROG3, NR5A2, ONECUT1, PAX4, PDX1, PLA2G10, PLA2G2A, PLCB4, POC1B-GALNT4, PRSS3, RAB27B, RDH12, RFX6, RYR2, SDR16C5, SLC1A1, SLC26A3, SLC4A4, SLC6A19, SLC8A2, SLC9A3, SRD5A3, ST6GALNAC1, UGT1A10, UGT2A3, UGT2B10, UGT2B11, UGT2B15, UGT2B17, UGT2B7, XPNPEP2

Column: mmc2.xlsx-genes_pathwaysDOWN-Unnamed_1
Genes (149): ACKR3, ADCY8, AKT3, AMY1A, AMY1B, AMY1C, AMY2B, ANK1, ANK2, ATP2A1, ATP2B2, BMP5, BMP6, C1R, C1S, C3, C5AR1, CAV1, CAV2, CCL17, CCL19, CCL2, CCL21, CCL22, CCL7, CCL8, CCR3, CCR7, CD70, CEBPB, CEL, CELA2B, CELA3A, CELA3B, CLCA2, CLCA4, CPA1, CPA2, CPB2, CSF2, CSF3, CTRB1, CTRB2, CTRL, CTSL, CX3CL1, CXCL12, CXCL6, CXCR3, DEFB103A, DEFB103B, ESR1, FCGR2A, FGFR1, FGG, FLNC, FN1, FOSB, FOSL1, FPR1, FZD1, GHR, GPC1, HBEGF, HCLS1, HLA-DOA, IFNE, IFNL1, IFNL2, IGF2, IL11, IL12B, IL13RA2, IL1A, IL1R1, IL20, IL20RB, IL24, IL2RB, IL31RA, IL33R, IL34, IL36G, IL36RN, IL38, IL5RA, IL6, INHA, INHBA, INHBC, INHBE, ITPR1, KRT10, KRT13, KRT14, KRT15, KRT16, KRT17, KRT23, KRT24, KRT31, KRT32, KRT33B, KRT34, KRT9, LIF, LTB, MAPK10, MAPK11, MAPK12, MAPK15, MASP2, MBL2, MMP13, MMP2, MMP3, NGFR, OSM, PF4V1, PLA2G1B, PLA2G2A, PLAU, PLG, PNLIPRP1, PNLIPRP2, PPBP, PRSS1, RDX, S100A7, S100A7A, S100A8, S100A9, TGFB2, TGFB3, THBS1, TNFRSF12A, TNFRSF18, TNFRSF19, TNFRSF25, TNFRSF6B, TNFSF18, TNFSF9, TWIST1, WNT10A, WNT16, WNT3A, WNT6, WNT7A, WNT7B

Column: mmc4.xlsx-corPval_gt_pamg_volcano_pdxproj-Pearson_correlation_between_the_19_GT_of_the_glyco-signature_and_the_PAMG
Genes (21): A4GNT, B3GALT5, B3GNT6, C1GALT1, FUT2, FUT3, FUT4, FUT6, GALNT12, GALNT4, GALNT6, GALNT9, GATA6, GCNT1, GYG2, LFNG, MGAT5, ST6GALNAC1, ST8SIA3, VIM, XYLT1

Column: mmc3.xlsx-PaCaOmics_cluster2_vs_1-Differential_analysis_and_enriched_KEGG-pathways_between_clusters_2_and_1_of_PaCaOmics_patient_s_cohort
Genes (2085): A1CF, A4GALT, A4GNT, ABCA4, ABCC8, ABCG5, ABCG8, ABHD12B, ABHD3, ABLIM2, ACD, ACE2, ACER2, ACHE, ACKR3, ACP3, ACP7, ACSL6, ACSS1, ACSS2, ACTC1, ACTL8, ACVRL1, ADA, ADAD2, ADAM23, ADAM28, ADAMTS12, ADAMTS16, ADAMTS17, ADAMTS3, ADCY4, ADGB, ADGRD1, ADGRG2, ADGRG7, ADGRL2, ADGRL3, ADH1B, ADH1C, ADH4, ADH7, ADIRF, ADORA2B, ADRA1B, ADRA2A, ADRB2, AFAP1L1, AFM, AGMAT, AGR2, AGR3, AGTRAP, AHCYL2, AIF1, AIG1, AKAP19, AKAP4, AKAP5, AKAP7, AKR1B1, AKR1B10, AKR1C1, AKR1C2, AKR1C4, AKR7A3, AKR7L, AKT3, ALB, ALDH1A1, ALDH1A2, ALDH1A3, ALDH2, ALDH3B2, ALDOB, ALK, ALLC, ALOX15, ALOXE3, ALPI, ALPL, AMELX, AMN, AMPD1, AMZ1, ANG, ANGPTL4, ANGPTL5, ANK1, ANK2, ANKK1, ANKRD2, ANKRD33B, ANKRD35, ANKRD40CL, ANKRD65, ANKRD66, ANKS1B, ANO4, ANO5, ANO7, ANTXR1, ANXA1, ANXA10, ANXA13, ANXA6, AOX1, APAF1, APCDD1L, APOA1, APOB, APOBEC1, APOBEC3G, APOBEC3H, APOC2, APOC3, APOC4, AQP10, AQP12A, AQP12B, AQP3, AR, AREG, ARHGAP20, ARHGAP29, ARHGAP40, ARHGAP44, ARHGAP45, ARHGAP6, ARHGDIG, ARK2C, ARL4C, ARL4D, ARMC12, ARMC3, ARRB1, ARRDC4, ARSF, ARSI, ARSJ, ART1, ART5, ARTN, ARX, ASAP3, ASB12, ASB2, ASCL1, ASCL2, ASCL3, ASCL5, ASIC1, ASPHD2, ASPN, ASRGL1, ATF7IP2, ATG9B, ATOH1, ATP10B, ATP12A, ATP13A4, ATP1A3, ATP2A3, ATP4A, ATP4B, ATP6V0A4, ATP6V0D2, ATP7B, ATP8A1, ATP8B3, AWAT2, AXDND1, AXIN2, AXL, AZU1, B3GALT1, B3GAT1, B3GNT6, B3GNT8, B4GALNT1, BAALC, BACE2, BAG2, BAIAP2, BAIAP3, BANK1, BATF3, BBLN, BBOX1, BCAR3, BCAS1, BCAS4, BCHE, BCL11B, BCL2A1, BCL2L15, BDNF, BEX4, BFSP1, BLK, BLNK, BLVRA, BMP5, BMX, BNC1, BNC2, BNIP3, BNIP5, BPI, BPIFA2, BPIFC, BRINP1, BRINP2, BTG2, BTN1A1, BTNL3, BTNL8, BTNL9, C11orf42, C11orf86, C12orf60, C14orf180, C18orf54, C19orf38, C1QTNF6, C1R, C1S, C1orf116, C1orf141, C1orf21, C2orf72, C2orf78, C3, C3orf70, C4BPA, C4BPB, C5AR1, C6orf52, C7orf57, C8A, C9orf152, CA1, CA13, CA14, CA2, CA3, CA4, CA8, CACNA1C, CACNA1E, CACNA1H, CADPS, CALB1, CALB2, CALHM3, CALML3, CAMK1D, CAPN11, CAPN13, CAPN14, CAPN5, CAPN8, CAPN9, CAPNS2, CAPS, CAPSL, CARD9, CARMIL3, CASP14, CASQ2, CASR, CASS4, CASTOR1, CATIP, CATSPER1, CATSPERB, CAV1, CAV2, CAVIN2, CBARP, CBLIF, CBLN1, CBR3, CBS, CCDC102A, CCDC152, CCDC160, CCDC197, CCDC40, CCDC69, CCDC74A, CCDC74B, CCDC78, CCDC80, CCDC85B, CCK, CCL17, CCL2, CCL22, CCN1, CCN2, CCR3, CCR6, CCR7, CCR9, CD109, CD14, CD164L2, CD180, CD22, CD248, CD274, CD300LF, CD34, CD36, CD38, CD55, CD69, CD70, CD79A, CD84, CDA, CDC20B, CDC42EP3, CDC42EP5, CDCP2, CDH15, CDH23, CDH26, CDH8, CDHR4, CDK15, CDKL2, CDRT15, CDX1, CDX2, CEBPA, CEBPB, CEL, CELA3A, CELA3B, CELF3, CELSR1, CELSR2, CEMIP, CEMIP2, CENPH, CEP112, CEP19, CEP295NL, CERCAM, CERKL, CERS3, CES2, CES3, CFAP107, CFAP126, CFAP141, CFAP144, CFAP157, CFAP206, CFAP20DC, CFAP210, CFAP251, CFAP276, CFAP299, CFAP300, CFAP43, CFAP45, CFAP53, CFAP54, CFAP58, CFAP61, CFAP65, CFAP70, CFAP77, CFAP90, CFAP95, CFAP96, CFAP99, CFTR, CH25H, CHD5, CHGA, CHI3L2, CHODL, CHRD, CHRDL1, CHRM1, CHRM3, CHRNA7, CHRNB2, CHST11, CHST14, CHST15, CHST5, CHST6, CIB3, CIBAR2, CILK1, CIMAP1B, CIMAP3, CIMIP1, CIMIP5, CIMIP6, CITED1, CITED4, CKM, CKMT1B, CKMT2, CLCA1, CLCA2, CLCA4, CLDN1, CLDN15, CLDN16, CLDN18, CLDN2, CLDN23, CLDN24, CLDN8, CLDN9, CLEC18B, CLEC1A, CLEC20A, CLEC2B, CLEC2D, CLEC7A, CLGN, CLIC3, CLIP4, CLMB, CLMP, CLNK, CLXN, CMKLR1, CMTM3, CMTM7, CMYA5, CNGB1, CNN3, CNTFR, CNTNAP3, CNTNAP3B, COL21A1, COL23A1, COL27A1, COL28A1, COL3A1, COL4A5, COL4A6, COL5A2, COL6A5, COL8A1, COL9A1, COLGALT2, COMP, COPZ2, COQ8A, CORO6, COXFA4L2, CP, CPA3, CPA4, CPA5, CPA6, CPB1, CPED1, CPNE2, CPNE5, CPNE6, CPNE9, CPPED1, CPS1, CPZ, CRABP2, CRACD, CREB3L1, CREB3L3, CRIP2, CRIPTO, CRNN, CRTAM, CRYAB, CRYBA2, CSDC2, CSF2, CSF3, CSRP2, CST4, CST5, CST6, CST7, CST8, CSTA, CTAGE6, CTHRC1, CTNNA3, CTRB1, CTSD, CTSE, CTSL, CTSS, CTSV, CTTNBP2, CTXN1, CUBN, CX3CL1, CXCL11, CXCR3, CXorf65, CYP11A1, CYP24A1, CYP26A1, CYP26B1, CYP27C1, CYP2A13, CYP2A7, CYP2B6, CYP2C18, CYP2C19, CYP2C9, CYP2J2, CYP2S1, CYP3A4, CYP3A5, CYP4F2, CYP4F8, CYP4X1, CYP4Z1, CYSRT1, CYSTM1, DACT1, DAPK2, DAW1, DAZ1, DCBLD2, DCDC1, DCLK2, DCN, DDIT4, DDIT4L, DDN, DEFA6, DES, DGAT2L6, DGKI, DIO2, DIPK1C, DISP1, DKK4, DLG4, DLL4, DLX1, DLX2, DMBT1, DMC1, DNAAF3, DNAAF6, DNAAF8, DNAH11, DNAH2, DNAH6, DNAH7, DNAH8, DNAI1, DNAI3, DNAI7, DNAJB5, DNALI1, DNER, DNMT3L, DOCK11, DOP1B, DPF3, DPP10, DPT, DPYD, DQX1, DRAP1, DRAXIN, DRC1, DRC10, DRC11, DRC7, DSC3, DSG3, DTHD1, DTNA, DTX1, DUOX2, DUOXA2, DUSP10, DUSP15, DUSP5, DUSP7, DUSP9, DYNLT2B, DYSF, DZIP1L, EBF3, EBI3, EDA2R, EDARADD, EDEM3, EDN3, EFEMP1, EFHB, EFHC2, EFNA2, EFNB3, EGFLAM, EGR3, EID2B, ELAPOR1, ELN, ELOVL3, EMP1, EMP3, EN1, EN2, ENAM, ENKUR, ENPP2, ENTPD8, ENTREP1, ENTREP2, EPB41L3, EPGN, EPHA10, EPHA7, EPHA8, EPHB1, EPPIN, EPPIN-WFDC6, EPS8L3, ERC2, EREG, ERFE, ERICH4, ERICH5, ERN2, ERP27, ERVV-2, ESPNL, ESR1, ETNK1, ETNK2, ETNPPL, EVA1A, EVC, EVX1, EXTL1, F2, F2R, F2RL3, F5, FABP1, FABP2, FABP7, FABP9, FADS1, FAIM2, FAM110D, FAM124A, FAM135A, FAM171A1, FAM171B, FAM174B, FAM177B, FAM180B, FAM187A, FAM221A, FAM229B, FAM234B, FAM25A, FAM3B, FAM3C, FAM3D, FAM43B, FAM81B, FAP, FAT2, FAT3, FAXC, FBLIM1, FBLN1, FBLN2, FBLN7, FBN1, FBN2, FBN3, FBP1, FBP2, FBXL2, FBXO15, FBXW10, FCAMR, FCGRT, FDXR, FER1L6, FERMT3, FETUB, FEZ1, FEZF1, FFAR4, FGD2, FGF1, FGF14, FGF18, FGF20, FGF5, FGF8, FGF9, FGFBP1, FGFR1, FGL2, FHL1, FHOD3, FIMP1, FJX1, FLG, FLG2, FLRT2, FLYWCH2, FMNL1, FMO2, FMO5, FMOD, FN1, FNDC11, FOSL1, FOXA3, FOXI1, FOXJ1, FOXN4, FRAT1, FREM1, FRMD1, FRMD3, FRMD6, FRMPD1, FSCN1, FST, FUT2, FUT4, FUT6, FXYD1, FYB1, FYN, FZD1, FZD8, G0S2, G6PC1, GABRA2, GABRB2, GABRD, GABRR1, GADD45B, GAL, GALC, GALNT12, GALNT4, GALNT6, GALNT8, GALNT9, GALNTL6, GAMT, GAS2, GAS2L1, GATA3, GATA4, GATA6, GBA3, GBP3, GC, GCKR, GCNT1, GCNT4, GDF7, GEM, GFAP, GFI1B, GFPT2, GGT5, GHRHR, GIMAP8, GJB1, GJB4, GJB7, GKN1, GKN2, GLDC, GLI1, GLIPR1, GLIPR2, GLIS2, GLT1D1, GLT8D2, GM2A, GMDS, GMFG, GNAT3, GNG11, GNG2, GOLM1, GP2, GPA33, GPAT2, GPAT3, GPC1, GPC5, GPD1, GPNMB, GPR142, GPR15LG, GPR160, GPR176, GPR19, GPR20, GPR37, GPR55, GPR65, GPR68, GPR78, GPR87, GPRC5B, GPRIN2, GPSM1, GPT, GPX2, GPX4, GPX7, GRAMD1B, GRAP, GREB1, GREM1, GREP1, GRIA4, GRID1, GRIP2, GRPR, GRXCR2, GSC, GSDMB, GSDMC, GSTA1, GSTA2, GSTA4, GSTM4, GUCA2A, GUCY2C, H2AC11, H2BC11, HABP2, HACD1, HAND2, HAP1, HAPLN4, HBEGF, HCAR2, HCAR3, HCFC1R1, HCK, HCLS1, HCN2, HCRT, HDAC9, HDHD3, HEPACAM2, HEPH, HEPHL1, HES2, HEY1, HGFAC, HHLA2, HIC1, HID1, HILPDA, HIPK2, HIPK4, HLA-DOA, HLX, HMCN2, HMGA1, HMGA2, HMGCS2, HMX2, HMX3, HNF4A, HNF4G, HOMER1, HOMER2, HOMER3, HORMAD1, HOXC5, HOXC6, HOXD10, HOXD13, HPGD, HPGDS, HR, HRNR, HS3ST3A1, HS3ST3B1, HS3ST5, HSD11B2, HSD17B2, HSD3B1, HSF2BP, HSPB1, HTR1B, HTR2B, HTR2C, HTR3C, HTR3E, HTR7, HTRA1, HTRA3, HYDIN, ICAM4, ICOSLG, IDO1, IDO2, IER5L, IFITM10, IFT38, IGDCC4, IGF2, IGFALS, IGFBP1, IGFBP3, IGFBP7, IGFBPL1, IGSF23, IGSF9, IGSF9B, IHH, IL10RA, IL12B, IL17REL, IL1A, IL1R1, IL1RAPL2, IL20RB, IL23R, IL2RB, IL2RG, IL31RA, IL33, IL33R, IL34, IL36G, IL36RN, IL38, IL5RA, IL6, ILDR2, INHBA, INHBE, INKA1, INS-IGF2, INSC, INSL5, INSL6, INSM1, INSRR, IP6K3, IQCM, IQGAP2, IQUB, IRAK3, IRF5, ISM1, ISYNA1, ITGA10, ITGA2B, ITGA4, ITGBL1, ITIH1, ITIH3, ITLN1, ITLN2, ITPKA, ITPR1, ITPRIP, ITPRIPL1, IVL, IYD, IZUMO2, JAK2, JAKMIP2, JAM3, JAML, JHY, JPH2, KALRN, KASH5, KATNAL1, KBTBD12, KCNA6, KCNAB2, KCND3, KCNE1, KCNE3, KCNE4, KCNH7, KCNH8, KCNIP3, KCNJ11, KCNJ16, KCNJ3, KCNK10, KCNK15, KCNK17, KCNK2, KCNK5, KCNMB4, KCNQ5, KCTD12, KIAA1755, KIF17, KIF21B, KIF26B, KIFC3, KIRREL1, KIRREL3, KIT, KL, KLC3, KLF17, KLF2, KLF9, KLHDC7B, KLHL33, KLHL4, KLHL5, KLK1, KLK15, KLK3, KLK4, KLK5, KLRC3, KLRC4, KLRF1, KPRP, KREMEN1, KREMEN2, KRT1, KRT10, KRT13, KRT14, KRT15, KRT16, KRT23, KRT24, KRT31, KRT33B, KRT4, KRT5, KRT6A, KRT74, KRT75, KRT77, KRT78, KRT81, KRT83, KRT86, KRTAP5-10, KRTAP5-11, KRTAP5-2, KRTAP5-4, KRTAP5-5, KRTAP5-7, KRTAP5-8, KRTAP5-9, KRTDAP, KY, KYAT1, KYNU, LAMA4, LAMB4, LAPTM5, LARP6, LAT2, LCE1B, LCE1C, LCE3D, LCE3E, LDLRAD1, LDLRAD3, LEFTY1, LEMD1, LGALS1, LGALS2, LGALS4, LGALS7, LGALS9, LGI3, LGR5, LHFPL3, LHFPL6, LHFPL7, LIMA1, LIMS3, LIN7A, LINGO1, LINGO4, LIPK, LIPN, LKAAEAR1, LMO1, LMO2, LMO4, LMTK1, LOC107984365, LOC124903372, LORICRIN, LOX, LOXL2, LPAR1, LPAR3, LRP12, LRP1B, LRP4, LRRC10B, LRRC17, LRRC23, LRRC31, LRRC32, LRRC36, LRRC43, LRRC61, LRRC66, LRRC8A, LRRIQ1, LRRIQ4, LRTM3, LSP1, LTB, LTBP2, LTK, LURAP1, LY6D, LY96, LYLDT1, LYNX1, LYPD3, LYPD5, LYZ, MACROD2, MAD2L2, MAG, MAK, MAMDC2, MAP1A, MAP1LC3BP1, MAP3K19, MAPK10, MAPK11, MAPK15, MAPRE2, MARCHF10, MARCHF3, MARCHF4, MARVELD1, MCC, MCF2, MCF2L, MCHR1, MCRIP1, MCTP1, MDH1B, ME1, MECOM, MED12L, MEFV, MEGF11, MEOX1, MEP1A, MEP1B, MERTK, MESP1, MESP2, METRN, METTL27, MFAP2, MGAM, MGAM2, MGP, MID2, MILR1, MLF1, MMP1, MMP13, MMP2, MMP21, MMP23B, MMP3, MMRN2, MOB3B, MOGAT2, MORN4, MORN5, MPO, MPV17L, MRAP2, MRC2, MRGPRF, MRGPRX3, MRPL28, MRPS6, MS4A12, MS4A8, MT1A, MT1E, MT1X, MT2A, MTSS2, MTTP, MTUS2, MUC1, MUC13, MUC17, MUC2, MUC21, MUC3A, MUC5AC, MUC5B, MUC6, MUCL3, MYB, MYBL1, MYBPC1, MYBPC3, MYBPH, MYBPHL, MYCBPAP, MYCL, MYLK, MYO18B, MYO1A, MYO3B, MYO5A, MYO7B, MYOM1, MYRFL, NAB2, NALCN, NANOG, NANOGP8, NAT2, NAV3, NCCRP1, NCF1, NCR3LG1, NCS1, NECAB2, NEFM, NEGR1, NELL2, NEU4, NEURL1, NEURL3, NEUROG3, NFE2, NGFR, NHERF2, NHERF4, NHLRC4, NID2, NIPAL4, NKAIN1, NKX1-2, NKX2-8, NKX6-2, NLGN2, NLRP9, NOG, NOS2, NOX1, NPC1L1, NPFFR1, NPFFR2, NPHP1, NPHS2, NPTX1, NPY4R, NR0B2, NR1I2, NR2F1, NR3C2, NR5A2, NRAP, NRCAM, NRG1, NRG2, NRG3, NRP2, NT5DC4, NT5E, NTM, NTN3, NTNG1, NUPR1, NUTM1, NXF3, NXN, NXPE2, ODAD1, ODAD2, ODAD4, ODAPH, OIT3, OLAH, OLFM2, OLFML1, OLFML2A, OLFML2B, OMP, ONECUT1, ONECUT2, ONECUT3, OPRL1, OR10Q1, OR1J1, OR2I1, OR51B5, OR51E1, OR56B4, OR7D2, OSBPL6, OSBPL7, OSM, OSR1, OTC, OTOA, OTULINL, OXTR, P2RX1, P2RX5, P2RX7, P2RY14, P2RY2, PACRG, PADI3, PADI4, PAEP, PAK3, PALMD, PAMR1, PANX2, PAPPA, PAQR7, PAQR8, PARD6G, PARM1, PATE2, PAX4, PAX5, PBLD, PCARE, PCDHB5, PCOLCE2, PCSK1N, PCSK5, PCYT1B, PDC, PDCD1, PDCD1LG2, PDE1A, PDE3B, PDGFC, PDGFRB, PDX1, PDZRN3, PEG10, PF4V1, PFKFB2, PFN4, PGAP4, PGC, PGF, PHGDH, PHGR1, PHLDA1, PHLDA3, PI4K2A, PIERCE1, PIEZO2, PIGR, PIK3AP1, PIK3C2B, PIK3CG, PIK3R5, PIP, PIP5K1B, PIP5KL1, PIRT, PITPNC1, PIWIL4, PKD1L2, PKDREJ, PKIG, PKP1, PLA2G10, PLA2G2A, PLA2G4E, PLA2G4F, PLAAT1, PLAC8, PLAC9, PLAU, PLCB4, PLEKHD1, PLEKHF1, PLEKHG2, PLEKHG4B, PLEKHH1, PLGLB1, PLIN2, PLIN4, PLN, PLPPR3, PLTP, PLXNA2, PMAIP1, PMP2, PNMA3, PNMA8A, PNPLA7, POC1B-GALNT4, PODNL1, PODXL2, POF1B, PORCN, POSTN, POTEF, POU2AF1, POU2AF2, POU2AF3, POU2F3, PPBP, PPFIBP2, PPP1R12B, PPP1R1B, PPP4R4, PRAP1, PRDM16, PRDM9, PRELP, PRICKLE1, PRKAG3, PRNP, PROX1, PRR15, PRR15L, PRR29, PRRX1, PRSS21, PRSS23, PRSS27, PRSS3, PRSS35, PRSS51, PRSS55, PRUNE2, PSAPL1, PSG2, PSG3, PSG4, PSG5, PSG9, PSTPIP1, PTCHD1, PTCHD3, PTGER1, PTGER2, PTGES, PTGES3L, PTGIS, PTGS1, PTHLH, PTN, PTPN13, PTPN22, PTPN7, PTPRD, PTPRJ, PTPRT, PTPRU, PTPRZ1, PTRH1, PTX3, PYGL, R3HDML, RAB31, RAB36, RAB37, RAB38, RAB3B, RAB3C, RAB3IL1, RAB6B, RAC2, RAD21L1, RAET1E, RAET1G, RAG1, RAI2, RALGPS1, RALYL, RANBP3L, RAPGEFL1, RARRES1, RARRES2, RASA1, RASEF, RASGEF1B, RASGRF1, RASGRP3, RASL10A, RASL11A, RASSF2, RBM24, RBMS3, RBP2, RBP4, RBPMS2, RCN3, RCSD1, RDH8, RDX, REDIC1, REEP1, REEP2, REG1A, REG3A, REG4, RELN, REP15, REPS2, RETNLB, RETREG1, RFX4, RFX6, RFX8, RGCC, RGS11, RGS13, RGS16, RGS17, RGS19, RGS20, RGS22, RGS5, RGS9BP, RHBDL1, RHBG, RHCG, RHOBTB1, RHOD, RHOJ, RHOV, RIBC1, RIBC2, RIIAD1, RILPL1, RIMBP2, RIMBP3C, RIMS3, RIMS4, RIPPLY1, RNASE4, RNASE7, RNASET2, RND1, RND2, RNF183, RNF186, RNF208, RNF212, RNF222, RNF224, ROBO4, ROPN1, ROPN1L, ROR1, ROR2, RPL39L, RPL3L, RPTN, RRAD, RSPH4A, RSPO2, RTL8B, RTN1, RTN4RL1, RTTN, RUFY4, RUNX1T1, RXFP1, RXRG, RYR2, S100A2, S100A3, S100A7, S100A7A, S100A8, S100A9, S100G, S1PR5, SAA2, SAA2-SAA4, SACK1A, SACK1E, SAMD5, SAXO1, SAXO5, SBK2, SBK3, SBSN, SBSPON, SCAMP5, SCARA5, SCARF1, SCD, SCGB1A1, SCGB2A1, SCGN, SCHIP1, SCIN, SCML4, SCN2B, SCN4A, SCNN1G, SCPEP1, SCRG1, SCUBE3, SDR9C7, SELE, SELENBP1, SELENOP, SELPLG, SEMA3A, SEMA3C, SEMA3D, SEMA3F, SEMA5A, SEMA6B, SEMA6D, SEMG1, SEPTIN1, SEPTIN5, SERPINA1, SERPINA3, SERPINA5, SERPINB11, SERPINB12, SERPINB13, SERPINB3, SERPINE1, SERPINE2, SERPINF1, SERPINF2, SERPINI2, SFRP2, SFRP4, SFRP5, SGCE, SGIP1, SGSM1, SH2D5, SH2D6, SH3BGRL2, SH3TC2, SHC3, SHD, SHH, SHISA3, SHISA9, SHOC1, SHROOM3, SI, SIDT1, SIGLEC10, SIGLEC15, SIGLEC16, SIGLEC6, SIM2, SIPA1L2, SIRPB2, SIX1, SIX4, SLAIN1, SLAMF1, SLAMF6, SLAMF7, SLC10A2, SLC12A3, SLC12A5, SLC13A2, SLC14A1, SLC16A12, SLC16A14, SLC16A3, SLC17A1, SLC17A4, SLC18A1, SLC19A3, SLC1A1, SLC1A3, SLC20A1, SLC22A11, SLC22A23, SLC22A31, SLC22A4, SLC24A2, SLC26A3, SLC26A4, SLC26A5, SLC26A8, SLC28A2, SLC2A4RG, SLC2A9, SLC30A10, SLC30A2, SLC31A2, SLC35C1, SLC35D1, SLC35D3, SLC35G5, SLC37A2, SLC38A11, SLC39A5, SLC40A1, SLC43A1, SLC44A4, SLC45A1, SLC45A3, SLC46A3, SLC4A10, SLC4A4, SLC4A8, SLC51B, SLC5A1, SLC5A12, SLC5A3, SLC6A11, SLC6A19, SLC6A2, SLC6A20, SLC6A7, SLC7A4, SLC7A5, SLC8A2, SLC9A2, SLC9A3, SLC9A4, SLC9B2, SLC9C1, SLCO1C1, SLCO2A1, SLCO2B1, SLCO5A1, SLIT3, SLITRK6, SMC1B, SMCO4, SMIM24, SMIM29, SMIM31, SMIM32, SMPD3, SNAI2, SNAPC1, SNCB, SNCG, SNX31, SOD3, SORBS1, SOX12, SP6, SPACA4, SPACA9, SPAG8, SPAM1, SPATA17, SPATA46, SPEF1, SPHK1, SPI1, SPIB, SPINK1, SPINK13, SPINK14, SPINK4, SPMAP2, SPMIP11, SPMIP6, SPOCK1, SPRR1B, SPRR2A, SPRR2D, SPRR2E, SPRR2F, SPRR2G, SPRR4, SPSB1, SRGAP3, SRGN, SRPX2, SSBP3, SST, SSTR1, SSTR2, ST6GALNAC1, ST6GALNAC3, ST6GALNAC5, ST6GALNAC6, ST8SIA2, ST8SIA3, ST8SIA4, STARD6, STARD9, STAT4, STC1, STEAP1B, STMN3, STRA6, STUM, STXBP6, STYXL2, SULT1B1, SULT1C2, SULT1C3, SUSD2, SUSD3, SUSD5, SV2B, SYCE3, SYDE1, SYN1, SYN2, SYN3, SYNE1, SYNGR3, SYNPO2, SYNPR, SYT13, SYTL2, SYTL3, SYTL5, TAC1, TAC3, TAGLN, TAGLN3, TAMALIN, TARS3, TAS1R3, TBC1D2, TBX1, TBX3, TBXA2R, TBXAS1, TCEA2, TCEA3, TCF21, TCF7L1, TCHH, TCHHL1, TCTN1, TDRD1, TDRD5, TEKT1, TEKT2, TEKT4, TENM2, TENT5A, TENT5C, TEX11, TEX19, TEX35, TEX46, TEX48, TEX55, TF, TFCP2L1, TFF1, TFF2, TFPI2, TGFB2, TGFB3, TGFBR1, TGFBR3L, TGM2, TGM4, THBD, THBS1, TIMP2, TINCR, TKTL2, TLCD3B, TLE4, TLL2, TLN2, TLR6, TLR7, TLX1, TLX2, TM4SF19, TM4SF20, TM4SF5, TM6SF2, TMCC2, TMEM121, TMEM131L, TMEM132A, TMEM132C, TMEM156, TMEM163, TMEM17, TMEM204, TMEM212, TMEM213, TMEM220, TMEM225B, TMEM229A, TMEM229B, TMEM231, TMEM236, TMEM238L, TMEM255A, TMEM270, TMEM278, TMEM38A, TMEM40, TMIE, TMPRSS11A, TMPRSS11B, TMPRSS11E, TMPRSS15, TMTC1, TNC, TNFRSF11A, TNFRSF11B, TNFRSF12A, TNFRSF18, TNFRSF1B, TNFRSF6B, TNFSF18, TNFSF9, TNIK, TNN, TNNT1, TNNT3, TOX2, TP53INP2, TP63, TPH1, TPMT, TPO, TPPP3, TPSAB1, TRIB3, TRIM10, TRIM15, TRIM2, TRIM31, TRIM40, TRIM55, TRIM6, TRIM67, TRIML2, TRNP1, TRPC6, TRPC7, TRPM5, TRPV5, TSHZ2, TSPAN11, TSPAN4, TSPAN8, TSPEAR, TSPO2, TTC13, TTC16, TTC23L, TTC6, TTC7B, TTLL2, TTLL6, TTLL9, TTYH2, TUBA4B, TUBB2B, TULP1, TXNDC8, UBL4B, UBTD1, UCN2, UGT2B15, UGT2B17, UNC13A, UNC5CL, UNC80, UNC93A, UPK2, UPK3A, UPK3B, UPP1, USP44, USP51, UST, UTRN, VASN, VEGFC, VEPH1, VILL, VIM, VIT, VMO1, VPREB3, VRTN, VSIG1, VSIG10L, VSIG2, VSNL1, VSTM4, VSTM5, VSX1, VTCN1, VTN, VWA3A, VWA5B1, VWF, WDR38, WDR49, WDR54, WFDC2, WFDC6, WNT10A, WNT16, WNT3A, WNT6, WNT7B, WSCD1, XCL2, XK, XKR9, XKRX, XPNPEP2, XRCC4, XTBD1, ZBBX, ZBED2, ZBTB10, ZBTB8B, ZDHHC11, ZDHHC11B, ZDHHC2, ZEB1, ZFPM1, ZG16, ZIK1, ZMYND10, ZMYND15, ZNF154, ZNF365, ZNF385A, ZNF467, ZNF474, ZNF491, ZNF587, ZNF711, ZNF750, ZNF774, ZNF792, ZNF814, ZNF816, ZNF816-ZNF321P, ZNF843, ZNF888, ZP3, ZPBP2
